Source: Rummagene, which extracts columns of genes from supplementary tables. Genes are given as human symbols even where the study used another organism, and not in the table's order.

Genes (24): BEST1, CA4, CRX, FSCN2, GUCA1B, HK1, IMPDH1, KLHL7, NR2E3, NRL, PRPF3, PRPF31, PRPF4, PRPF8, PRPH2, RDH12, RHO, ROM1, RP1, RP9, RPE65, SEMA4A, SNRNP200, TOPORS
Column: pone.0170038.s001.xlsx-Blad1-Gene
Caption: for segregation analysis of known adRP genes and the RP63 locus on chromosome 6q23 (**S1 Table**)  AdRP microsatellite panel.Three to four pairs of primers were designed for microsatellites flanking an adRP gene within a distance of one to two megabases (Mbs) up- or downstream (Primer3plus; http://www.bioinformatics.nl/cgi-bin/primer3plus/primer3plus.cgi). Six primer pairs were designed for the RP63 locus on chromosome 6q23, with adjacent primers less than one Mb apart. Each forward primer is tagged with a M13-tail. Sequence of the M13-tail: 5’-cacgacgttgtaaaacgac-3’.(XLSX)  Click here for additional data file

Paper: PMC5226823
